Paper: PMC3350613
Source: Rummagene, which extracts columns of genes from supplementary tables. Genes are given as human symbols even where the study used another organism, and not in the table's order.

Column: v1.xml-Table_1-Gene_Symbol
Genes (11): CDH11, EPHA4, EPHB4, GAPDH, ITGA8, ITGB8, NCAM1, NLGN3, NRXN3, SCD5, TPH2

Column: v1.xml-Table_2-Gene_Symbol
Genes (28): APOE, CADM1, CAMK2B, CDH11, CNTN1, CTNNA1, EPHA4, EPHB4, FEZ1, ITGA6, ITGA8, ITGB3, ITGB8, L1CAM, NCAM1, NFASC, NLGN3, NRCAM, NRXN1, NRXN3, NTRK2, PCDH9, PGAP6, RELN, RPSA, SDC2, SNAP25, TNN
